Paper: PMC8261504 (part 163 of 183)
Source: Rummagene, which extracts columns of genes from supplementary tables. Genes are given as human symbols even where the study used another organism, and not in the table's order.

Column: ADVS-8-2101458-s006.xlsx-S_Table_8_1_TCGA-Unnamed_450
Caption: Supporting Table 8.1  Click here for additional data file
Genes (181): AARS1, ABLIM1, ACAA2, ADAMDEC1, ADORA2B, ADSL, AGAP2, ALAS1, AMD1, ANKRD13A, AP4B1, AQP3, ARFGEF2, ARHGAP5, ARRB1, ATP1B2, ATP6V0B, ATXN7L3B, AVPI1, BBC3, BICDL2, BRD4, BRINP3, C2CD5, CALCOCO2, CCDC102A, CD302, CDCA5, CEP135, CEP170B, CERT1, CH25H, CISD2, CLDN12, COL4A1, COL5A1, COTL1, COX4I1, COX7A2, CTNNBIP1, DAXX, DCTN6, DGKE, DOCK4, EFEMP1, EHD2, EIF2S2, EIF3B, ELN, ESR1, FEZ1, FGF9, FLYWCH2, GABRA4, GINS1, GON7, GPRIN1, GRIP2, H4C5, HAUS4, HCFC1R1, HERC1, HOXB7, HRH1, HS6ST1, ID1, IFI16, IL12B, IL17RB, ITPR2, KCNQ3, KDELR1, KLK12, LGR4, LSM4, LYZ, MAP1LC3B, MEIS2, MINK1, MMACHC, MOSPD1, MPC2, MRPL19, MSH6, MTMR3, N4BP3, NAALADL1, NCF2, NDRG1, NDUFAF7, NEBL, NET1, NR4A1, NRN1, NUDT16, OR56A3, OSR2, OXTR, PABPN1, PBX3, PCIF1, PCK2, PDCL3, PDE8A, PGPEP1, PHACTR3, PIAS4, PLA2G4A, PLA2R1, PLAU, PNPLA8, POFUT1, POLDIP2, POLR1D, PRKACB, PRKCH, PSMC3IP, PTMA, PTTG1, PYM1, RAB6A, RAB7A, RBBP4, RCBTB2, RDH14, REST, RETREG3, RHOBTB3, RIPPLY3, RLIG1, RNF182, RRBP1, SCN4B, SCRIB, SCUBE2, SEMA6A, SERINC3, SFPQ, SHC3, SIPA1, SKIC2, SLC11A2, SLC25A11, SLC25A40, SLC35A1, SLC35F3, SLF2, SMC3, SPARC, SPINK1, SRGN, SRSF7, SSR1, ST6GALNAC2, STARD7, STMN3, SUSD3, SYNJ2BP, SYTL4, TAF6, TBX3, TCF4, TIMP3, TNC, TNFRSF11B, TRAK1, TXNL4B, UBE2C, UBQLN2, USP11, USP13, USP46, VPS13A, WDR4, WDR76, XDH, ZBTB18, ZNF117, ZNF142, ZNF160, ZNF823

Column: ADVS-8-2101458-s006.xlsx-S_Table_8_1_TCGA-Unnamed_451
Caption: Supporting Table 8.1  Click here for additional data file
Genes (181): ABCC3, ACER2, ADAM22, ADH5, AGAP2, AKAP5, AKR1B10, AMOT, ANAPC16, ANKRD45, ARL8B, ATF3, ATOSB, AURKB, BAZ2B, BCCIP, BFSP1, BLTP2, BMERB1, BTC, CAMK1D, CDK5, CEMIP2, CHD5, CILP, CISD1, CNOT3, COBLL1, COX10, CPT1A, CREB1, CREB3L1, CRY2, CRYL1, CSRP2, CXCL1, CYB5B, DAGLB, DCHS2, DCUN1D1, DFFA, DGKD, DHCR7, DRC11, DYRK1A, EIF4B, FAM110C, FMNL1, FXR1, GABARAP, GABARAPL1, GABRB3, GCH1, GCHFR, GCOM1, GLO1, GLYR1, GSPT1, GYS1, H2BC21, HAT1, HESX1, HMGA2, HNRNPA2B1, HS2ST1, HSPB1, IER2, IFNAR2, ITM2C, ITPR3, IZUMO1, JHY, KARS1, KCNH8, KIAA0040, KLF9, LAMA4, LOC389831, LPL, LRRC8C, LYAR, MAPK13, MAPKAP1, MET, METTL13, MOCS1, MRPL50, MRPS28, MTMR2, MTPN, MYB, MYH10, MYO1A, MYO7A, NAP1L5, NCF4, NEMF, NTN4, NUF2, NUP58, OPN3, OR10A6, OTOP1, P4HTM, PALLD, PARP1, PAX3, PBDC1, PER2, PEX7, PFKFB4, PIEZO1, PIGO, PITHD1, PKP4, PM20D1, PPM1H, PPM1L, PPP1CB, PRAMEF12, PRIMPOL, PSEN1, PSMG4, PTBP3, PTGFRN, RBM4, RBM7, RFFL, RHOU, RILPL2, RLBP1, RMDN2, RNASE6, RRBP1, RTKN2, RUSC2, S1PR3, SATB2, SCPEP1, SEC24A, SELL, SEMA6B, SIX2, SPC25, SPIB, SPRED2, SPRY2, SPTBN1, SREBF1, SRPRA, SSBP2, STAMBPL1, STK26, STOML1, STXBP6, TAF6L, TAX1BP3, TBC1D1, TFRC, TIAL1, TLR2, TMEM106C, TNIP1, TOMM20, TPM4, TPT1, TRIB2, TRIM22, TTC17, URI1, USP18, VBP1, VEGFA, VNN1, WDR43, WDR72, YIPF6, YWHAZ, ZBTB42, ZNF480, ZNF765

Column: ADVS-8-2101458-s006.xlsx-S_Table_8_1_TCGA-Unnamed_452
Caption: Supporting Table 8.1  Click here for additional data file
Genes (184): AASDHPPT, ABCG2, ABHD17C, ACTR3, ADNP2, AHCY, AREG, ARMCX4, ARRDC4, ASB13, ASB9, ASCC1, ASXL2, ATOH8, ATP1B1, ATP6V1B2, BMP2, BRAT1, BTBD7, C1QTNF9B, C8orf33, CA13, CA2, CALD1, CAV1, CCDC90B, CCNC, CEPT1, CH25H, CHRNA9, CNTN1, CRADD, CSNK1E, CTTN, CYP11B1, CYP3A5, DCK, DCLRE1C, DEGS1, DHCR24, DLGAP5, DOCK9, DRAM2, DSC3, DUSP9, DVL3, DYSF, EDEM1, EPAS1, EPS8, ETF1, FIGNL1, FOXM1, FZD1, GFER, GFUS, GLCCI1, GLG1, GPATCH8, GRIK4, GSTZ1, H1-2, H4C1, HAUS1, HMGCS1, HMOX2, HOXC8, HSDL2, HSPD1, ICMT, IFRD2, IL22, IMPA2, ING1, IRAK2, ITGB7, KCNK1, KCTD7, KIAA0319L, KISS1, LARP4B, LDLRAD3, LOXL2, LRRC4C, LSM3, LSM5, LTBP2, LUC7L, LYSMD2, MAN2A2, MAP2, MCM3, MED20, MED30, MFSD1, MFSD8, MGARP, MLH1, MLLT10, MMP15, MORF4L1, MPV17L2, MPZL1, MSR1, MTCL1, MYNN, MZT2B, N4BP2L2, NAA50, NAB1, NAMPT, NBEAL2, NCK1, NFIA, NR2C2, NRBP2, NRIP3, NUP50, OGN, OGT, OPLAH, OR13C8, OR4X1, OTUD7B, PAK2, PAPOLA, PDE3A, PEPD, PEX19, PFKFB2, POLB, POLR1B, PPRC1, PRPF6, PRRC2C, PSMA2, QRICH2, RAB40B, RABAC1, RBM25, RBMX, RCBTB1, RFC2, RGS6, RHOC, RIMS2, RNF113A, RNF19B, RPL37, RRM2, RTL4, RTRAF, S1PR3, SEMA6C, SMAD4, SMC2, SNPH, SSRP1, SSX2IP, SUCLG1, SWAP70, SYK, TAF6, TBC1D15, TCERG1L, TCFL5, TDP1, TGFB2, TMEM147, TNFAIP3, TRIM22, TTC13, TTC38, TUBB4B, TXNRD1, UAP1L1, UBFD1, ULBP3, VDAC1, VOPP1, VWF, WASHC2C, ZHX2, ZNF329

Column: ADVS-8-2101458-s006.xlsx-S_Table_8_1_TCGA-Unnamed_453
Caption: Supporting Table 8.1  Click here for additional data file
Genes (178): ACSS2, ADK, ADRB1, AIFM1, AMDHD1, ASMTL, BZW1, C16orf90, CANT1, CARMIL3, CASC3, CAST, CAVIN2, CBLN1, CBR4, CBX3, CCDC88A, CCN1, CDC25C, CDKN1A, CENPN, CEP350, CFAP36, CFAP68, CH25H, CHAD, CHPF, CLDND1, CLN6, CMC1, COX7A2L, CUX1, CXCL10, DAZ3, DNAJC1, DPY19L1, DPYSL3, DSN1, EDEM1, EIF3E, EIF4H, ENOSF1, EPX, FAIM, FAM117A, FAM162A, FAM171B, FEZF2, FIGNL1, FMO3, FOLR1, FOS, FXN, GALC, GFRA3, GK3, GNAS, GPER1, GSC, GTPBP1, H2AC20, HADH, HECTD3, HFE, HOPX, HPGD, ICMT, IFT70A, INHBB, IRS2, KCNK13, KLF6, KNG1, KRTAP5-2, LRP12, LRRC4, MAP1LC3B, MARVELD1, MED21, MEX3C, MGAM, NAA50, NAGK, NDUFA7, NEDD4, NKTR, NREP, NRP1, NTMT1, NTN1, NUDC, OGFRL1, OR5D13, ORC6, OXSR1, PCMT1, PDE1A, PDE5A, PIM3, PITPNC1, PKP4, PLXNA2, PMEL, PMP22, POFUT1, POLR1F, POLR1G, PPM1H, PPP1R14B, PPP2R1A, PRAMEF8, PRMT5, PSMA5, PSMD7, PTGDS, PTH2R, PTPRZ1, RABGAP1L, RARG, RBBP8, RBM6, RBMS3, RESF1, RIMKLB, RMI1, RNF19B, RNF2, RORA, RRM1, SAXO4, SCHIP1, SCT, SEC14L2, SEMA3F, SEMA6D, SFPQ, SIRT5, SLC25A15, SLC37A2, SLC48A1, SLC66A3, SLC9A9, SLIT1, SMG1, SMG6, SMIM13, SNAP25, SNRPD3, SOX11, SPINK7, SPRR1A, SRSF6, STOM, STRN, SUCO, TACC3, TAF7, TCF7L2, THBS1, TMA16, TMED5, TMEM41B, TNFRSF21, TPP2, TRAK1, TTC5, TTLL4, TUBB3, TXNL1, UGT8, URM1, VPS54, XPO5, YWHAZ, ZFP41, ZFYVE21, ZNF275, ZNF420

Column: ADVS-8-2101458-s006.xlsx-S_Table_8_1_TCGA-Unnamed_454
Caption: Supporting Table 8.1  Click here for additional data file
Genes (176): ACTN1, ACYP1, ALX4, AMPH, ANKRD9, AR, ASF1B, AUTS2, BAIAP3, BATF2, BCKDK, BCL2L1, BDH1, BLTP3A, BLVRB, BOP1, BRIX1, BTD, BTF3L4, C2CD4A, CABLES1, CABP1, CBFA2T2, CBLN2, CCDC13, CDK16, CEMIP2, CENPW, CEP89, CHCHD5, CHRD, CLIC6, CNTNAP3, CREBBP, CSNK1A1, CXCL3, CYBA, DAZAP1, DCAKD, DCPH1, DENND1B, DENND5B, DESI1, DESI2, DHRS3, DHX36, DYNC2H1, EFCAB14, EFNA1, ENOX2, ERBIN, FGR, FHL2, FLI1, FMOD, FOXO1, GALNT7, GAPDH, GAREM1, GNAI1, GPR85, GRHL3, GRHPR, H2AX, HDAC4, HNRNPH3, HOXA9, HPRT1, IQGAP3, KCNAB1, KCNK1, KIFC2, KNSTRN, KRAS, LACTB, LMO2, LRRC58, MAP2K5, MAP3K12, MAPK11, MDFI, ME1, MED30, MEST, MICALL1, MLLT10, MLPH, MOGS, MRPL52, MTCH2, MTLN, MUC16, MYO1C, NAV3, NCAPD3, NCOA3, NCR3LG1, NEB, NFKB2, NFKBIA, NID2, NKAIN1, NMB, NOLC1, NOP16, NUP214, ODC1, OR5D16, PDGFB, PHKG1, PIP, PLA2G2A, PNRC1, PPP1R26, PRRT1, PRSS8, PSMB3, PSMC1, RAD51AP1, RAD54L, RBCK1, RBM28, RBPMS, RCAN3, RCN2, RECQL, REEP4, REG4, RGS19, RHNO1, RHOC, RIN2, RPL19, RPL27, RPP25, RYBP, SACK1D, SDC4, SEC13, SEMA7A, SFT2D2, SFXN1, SLC16A1, SLC31A2, SLC3A2, SLC7A1, SMARCA2, SON, SRPK3, SRSF11, STOML3, TEN1, TLE1, TMEM256, TOP2B, TRAM2, TRAP1, TRAPPC10, TRAPPC3, TSPYL4, TTC9, TTK, TUBGCP4, TUFT1, U2AF1, UBA5, UBE2H, UBL3, VAPB, VPS8, WDPCP, XRCC2, ZCCHC7, ZNF100, ZNF274, ZRANB1

Column: ADVS-8-2101458-s006.xlsx-S_Table_8_1_TCGA-Unnamed_455
Caption: Supporting Table 8.1  Click here for additional data file
Genes (178): ABCG1, ACER3, ACTN2, ACTN3, AJUBA, ALG12, ANKRD13D, ASB13, ATP2A3, ATP6V1E1, ATXN7L3B, AURKA, BACE2, BPGM, BPHL, BSN, BZW1, CACNG4, CALCOCO1, CARD14, CBLN3, CCNI, CD58, CDADC1, CELA1, CEP164, CERS5, CFHR3, CISD2, CLDN1, CLDN10, CLIC4, CLINT1, CLVS2, CMPK2, COL5A1, COL8A1, COP1, CORO1C, CREBBP, CTNNB1, CXCR4, CYBC1, CYP11A1, DARS2, DBF4, DERA, DHCR24, DIMT1, DNAJB4, DRAM1, DUSP22, DUSP6, DYNAP, EHD1, ELAVL1, ERAL1, FANCG, FBXO6, FGFBP1, FGFR3, FLRT3, FMNL2, FOXQ1, FRMD4A, GABRB2, GDE1, GRM8, GSDMA, GTF2H1, GTF2H3, HELLS, HIP1R, HSPA1B, IFNGR2, IGF2R, ITCH, ITM2A, JADE1, JMJD1C, KCNC4, KCNG3, KIFC1, KIFC2, KLHDC4, LAMTOR3, LRP12, MAGEH1, MAN2B1, MCM10, METTL6, MKRN1, MRPS18B, MRTO4, MT1B, MYO1E, MYOF, MZT2B, NBPF1, NET1, NFE2, NFKBIA, NIFK, NOL11, NUP160, OAT, OLA1, OMA1, OR5W2, PAPPA, PARK7, PCLAF, PDCD4, PGCKA1, PICALM, PLAUR, PLPP2, PNO1, POLR2D, POU3F1, PPIB, PPP1R15A, PPP1R9A, PPP2CA, PPP2R1A, PPP2R1B, PRPSAP1, PTOV1, PXN, RBPJ, RHOA, RHOXF2, RPL24, S100A1, SDC1, SEC14L1, SERPINA5, SF1, SFI1, SFTA2, SKAP2, SLC15A1, SLC1A4, SLC23A2, SLC25A37, SLC28A2, SLC4A3, SMOX, SOD2, SPARC, STIP1, STK11IP, STX2, SYNPO2L, SYT17, TCAF2, TGFBR2, TMCC1, TMEM9B, TOMM34, TOP1MT, TP53, TPI1, TRPC1, TTC39A, TUBA1A, TUBB1, UBA3, UBQLN2, UGCG, UST, VDAC2, VIM, VPS13B, VSNL1, WDR76, ZNF260, ZNF395

Column: ADVS-8-2101458-s006.xlsx-S_Table_8_1_TCGA-Unnamed_456
Caption: Supporting Table 8.1  Click here for additional data file
Genes (179): ABI2, ADAM17, ADAMTSL2, ADGRF1, AGAP2, ANKRD28, AP2S1, APOD, ARRB2, ART3, ASNS, ATG14, ATP13A2, ATP2B1, ATP6AP1, AUP1, BCAT2, BCO2, BMPR2, BPHL, BRWD1, BTF3L4, BTG2, C5orf15, CACNA1G, CBLN4, CCDC166, CD1D, CDC6, CEP72, CHRDL1, CKAP2, CLDN7, COL4A6, COL7A1, COMMD8, COPS5, CPEB2, CTNNBL1, CXXC1, DCK, DDX39A, DEF6, DNAJB6, DNAJC21, DUSP6, ECI2, EHMT2, ELOC, EMB, ENAH, EPS8, ERCC8, ERLIN1, ETV4, EXT2, FGD5, FIGNL1, FMR1, FOXM1, FSCN1, FYN, GABRB3, GCLC, GDF15, GDPD5, GLIS3, GLUD2, GOLGB1, GPAT4, GREM1, GSE1, H3C7, HACD3, HADHA, HDAC9, HRH1, HYLS1, ICAM2, IDH2, IL7, ITM2C, JADE2, JOSD2, KCTD10, KERA, KHDRBS1, KIF3C, KLF9, KLHL5, KRT14, LAMB3, LRPAP1, LYPLA1, LYSMD3, MAML1, MAPRE1, METTL16, MIB2, MIEF1, MITD1, MMP16, MRPS12, MTMR6, NEBL, NELL1, NETO2, NFKBIB, NGF, NPSR1, OR6C6, OR8H2, OXA1L, PABPC4L, PAPOLA, PARP1, PASK, PAX8, PERP, PIGK, PIGP, PLEC, PLPP1, POLE3, POLR2H, PRDX4, PRPF19, PTHLH, RAB7A, RAD54B, RAPGEF5, RASAL2, RAVER1, RBBP9, REV3L, RND3, RNF31, RPA1, RPL27A, SDF4, SDHAF2, SERPINA5, SIKE1, SLC22A3, SLC39A14, SMC6, SMIM19, SMPDL3A, SOCS3, SOS2, SP5, SPARCL1, SPATS2L, SRSF2, STAT3, STMN3, SUCLG1, SVEP1, TBC1D9, TBL1X, TIMP2, TJP1, TMEFF2, TMEM35A, TMOD4, TNFSF14, TOMM20, TRAPPC2, TRIP13, TTC27, TTK, UBA5, UCP1, VKORC1, WNK1, WT1, ZMYND8, ZNF317, ZNF704

Column: ADVS-8-2101458-s006.xlsx-S_Table_8_1_TCGA-Unnamed_457
Caption: Supporting Table 8.1  Click here for additional data file
Genes (177): ABHD2, ACAD8, ACHE, ACTRT3, ACVR1, ADAMTS16, AIF1L, AKAP9, AKTIP, ALG8, APOBEC3G, ARHGAP19, BAG3, BMP8B, BRSK1, C1orf21, CACTIN, CADM1, CALM1, CAVIN2, CCBE1, CCDC86, CDH13, CDHR1, CDIN1, CENPF, CENPN, CGAS, CHST6, CITED2, CKLF, CPA3, CRYAA, CRYM, CST4, CSTB, CTSL, CXXC5, DAG1, DEDD, DHTKD1, DNAJB1, DSCAML1, EDN2, EEF1B2, EFR3B, EIF1B, EIF2S1, ENTPD6, ESR1, FANCF, FCHSD2, FERMT3, FRMD5, GALNT12, GALNT2, GATM, GDI2, GEMIN4, GLIPR2, GLRB, GOSR2, GRHL2, GRIN2A, H2AZ2, H3-3B, HEPH, HHIP, HSPA12A, HSPA9, HYCC1, IER2, INAFM1, IRF2, KCNJ6, KCNK3, KCTD20, KIT, KLC4, KLHL17, KLHL22, L1CAM, LAP3, LGALS9, LRP11, LSR, MAFK, MAGOHB, MAP1B, MAP3K2, MAP4K3, MBL2, MCM8, MECP2, MFSD12, MKNK1, MLX, MTHFD2, MTMR4, MTMR7, MXD1, NAPEPLD, NDUFS7, NFKBIE, NFRKB, NKX2-2, NPL, NPPA, ODAD4, OR56B1, OR8H3, ORC4, PAM16, PBK, PDE9A, PDLIM4, PFKP, PFN2, PIK3CD, PLPPR2, POU2AF1, PPA1, PPP1R3C, PPP3R1, PRDX6, PRKG1, PSME3, PSMG3, PTMS, PYY, QKI, RAI14, RANBP17, RBM28, RHOC, RPL7L1, RTL8C, RUNX2, S1PR2, SC5D, SCUBE2, SEC24C, SFTPA1, SHB, SLC12A2, SLC16A1, SLC1A3, SLC23A2, SLC25A21, SLC25A36, SLC2A3, SLC48A1, SLC4A7, SLCO5A1, SMARCA2, SNAI2, SPAG5, SPTSSA, SRF, STAT2, SYTL2, TAGLN2, TAL2, TCAF1, TEAD2, TGFBI, TMEM47, TMX1, TNFRSF25, TPGS2, TRIP6, UBR1, WRN, XPO1, YARS1, ZBTB16, ZNF512B

Column: ADVS-8-2101458-s006.xlsx-S_Table_8_1_TCGA-Unnamed_458
Caption: Supporting Table 8.1  Click here for additional data file
Genes (175): ABCA2, ACADSB, ADK, AGTR1, AHNAK, AHNAK2, ALG12, ANKRD12, ANKS1A, ANO1, ANXA1, ANXA7, AP5Z1, ASF1B, AUNIP, BBC3, BCL2L11, BMP2, BTG2, CACHD1, CALD1, CAND2, CAP1, CASP7, CAVIN1, CAVIN2, CCL1, CCNDBP1, CD69, CD81, CELF1, CHCHD2, CIDEB, CLIC4, CLU, CREBZF, CRLF2, CSRNP1, CTSK, CYBA, CYFIP1, DCTD, DCTN1, DDX5, DPY19L1, DUSP9, EIF4G1, EMC6, EPHB4, EPPK1, EPS15, ERF, ERLIN2, F2RL3, FAM111A, FAM216A, FAU, FGF2, FIS1, FKBP8, FRMD8, GINS1, GLIPR2, GLOD4, GMPS, GPI, GSAP, GTF2B, GTF2H4, H2BC5, HCLS1, HOXA3, HSPB1, ICOSLG, IFITM3, IFT27, IL18, IMMT, INAVA, INPP5K, INVS, IRF4, ITGA9, KATNA1, KAZALD1, KIAA0408, KLF13, KRT14, KRT5, KRT79, LIG1, LTB, LUC7L, LY86, MAML1, MARVELD3, MBP, MCM2, MDM4, MLKL, MPRIP, MTMR4, MUC13, MVK, MXRA8, NACC2, NECAB1, NEMP1, NFYB, NPTN, NRAS, NUBP1, NUDT15, OAF, OR5T3, OSBPL3, PCMT1, PDE4DIP, PEX5, PGGHG, PIF1, PIGO, PKN1, PMS1, POLA1, POU3F2, PPAT, PSMD11, RABGAP1L, RCC1L, RHCG, RHOB, RPL10A, RTN4RL2, SAFB2, SDC4, SEMA3A, SERPINB4, SFTPA2, SLC35F6, SLC39A8, SLC46A3, SLC4A4, SNX16, SPAG9, SPIN1, SPRR1A, SPSB1, SPTSSA, SRD5A3, SRRM1, STIP1, STRA6, TAF6L, TALDO1, TAP1, TLE3, TMC4, TMC7, TMCC3, TMED10, TMEM255A, TMEM39A, TMTC1, TNFAIP1, TNFSF10, TOMM22, TOP2A, TRIB3, TRIP10, TRPS1, TSNAX, TTLL4, UBXN7, VRK3

Column: ADVS-8-2101458-s006.xlsx-S_Table_8_1_TCGA-Unnamed_459
Caption: Supporting Table 8.1  Click here for additional data file
Genes (178): ABAT, ADAM18, ADD1, ALAS1, AMFR, ANGPT2, ANP32A, AP1S3, AP2A1, AP3S2, APOC2, ARHGEF3, ATXN2, B3GNT4, BCL6, CCL11, CCN2, CCNA2, CDH19, CILK1, CISD1, CLNS1A, CMTM7, CNN2, COL11A1, COL13A1, COQ9, CYP2F1, DCLK1, DGKZ, DIO2, DISP1, DOK2, DOLPP1, DOP1A, EFNA5, EIF4E2, ETS2, EXOSC4, FAAP20, FAM149A, FAM47C, FGD6, FOXA1, GABRA5, GANAB, GATM, GCNT3, GLCCI1, GNAS, GNPTAB, GOLT1B, GSK3B, GSKIP, H2AZ2, H2BC9, H4C12, HERC6, HIC2, HLA-DRA, HNRNPDL, HOMER1, HSPA4, HYAL2, ID4, IDI2, IER5L, IGFBP3, IL15RA, ILF3, IRF6, JUNB, KANSL1, KAT2B, KBTBD2, KIF11, KIF23, KLHL23, LAT2, LRCH3, LSM5, LTB, MADD, MANEA, MAP3K5, MATR3, MIDN, MMP2, MSN, NAA10, NCDN, NEFL, NFIA, NKAIN3, NKD2, NKX3-1, NOLC1, NR3C1, NR4A3, NSD2, NUP88, OR5T1, PA2G4, PAM, PAX2, PHGDH, PLEKHA1, PLSCR4, PPP4C, PRPF4, PTBP3, PTPRB, PUF60, QSOX1, R3HCC1L, RAB20, RAB5B, RAD21, RAPGEF1, RBM34, RBMS3, RCOR1, RFX3, RHOC, RNF34, RNF4, RPL10, RPS27L, SAAL1, SCCPDH, SCML2, SELENON, SELENOW, SEMA3F, SEMA6C, SERPINB2, SERTAD4, SFTPB, SGTB, SLC25A19, SLC27A1, SLC29A4, SLC35E1, SLC35F3, SLC49A4, SLC6A15, SMARCD3, SMOX, SNRPB, SPINT2, SQLE, SRF, SS18, SSH3, STARD10, STARD5, STAT6, SUSD5, SYNJ2BP, TAPBP, TC2N, TCF19, TENM4, TFF3, TMA16, TMEM154, TMEM87B, TNFRSF18, TTC33, TTYH2, VDAC3, WDR83OS, WNT16, ZC3H7A, ZMYM6, ZNF207, ZNF846, ZXDC

Column: ADVS-8-2101458-s006.xlsx-S_Table_8_1_TCGA-Unnamed_460
Caption: Supporting Table 8.1  Click here for additional data file
Genes (180): ABCE1, ACOX2, ADAM15, AKR1B10, ALDOC, AOX1, ARAP3, ARHGAP10, ARSD, ATP5IF1, BARX2, BCAP31, BCAR1, BCKDK, BIN1, BMF, BTAF1, CAT, CCDC38, CCL13, CCNT1, CD2, CD247, CDA, CENPU, CGA, CHI3L1, CHRNA2, CIRBP, CLDN7, CLEC16A, CNNM2, COPS2, COPS7A, COX8A, CPD, CPT2, CRK, CTSG, CUEDC2, CYP27B1, DHX33, DICER1, DOCK7, DPYSL3, DUOXA2, EFNB1, EGFLAM, EGLN1, EIF5B, ELF1, ENO1, EPN1, ERICH1, EXOSC7, FAM81B, FBLN2, FNDC3A, FYN, GABBR1, GALE, GALNT14, GATB, GDI2, GEMIN5, GGT1, GLIPR1, GNRH1, GRWD1, GZMK, H2BC14, HLA-DMA, HLA-DOB, HSD17B12, HSP90B1, HSPA4L, HSPA5, IGF1R, IL13, IL33R, IWS1, JAKMIP2, KCNJ3, KRT19, LAMB2, LIMCH1, LPCAT1, LRRFIP2, LSM12, MAN2C1, MAP3K14, MARVELD3, MCM5, MIA3, MIER2, MMEL1, MYOG, NAALAD2, NCAPD2, NCOA6, NDRG1, NDUFB5, NEK1, NF2, NFIL3, NMRAL1, NPTN, OAS1, OR6B2, OR8K1, ORMDL3, PA2G4, PCGF1, PDK1, PIP4K2C, PJA2, PLAAT3, PNO1, POU5F1, PPP1R13B, PPP1R15A, PPP4C, PRL, PRRX1, RAD21, RBP7, REXO4, RFNG, RFWD3, RHBDF2, RHOG, RMND5A, RPL13A, RPL28, RPS9, SACK1H, SARAF, SCNN1G, SEMA6D, SERTAD2, SF3A2, SFRP5, SFTPC, SHCBP1, SLC22A14, SLC27A3, SLC7A7, SMPD1, SNAPC1, SNRNP40, SORBS2, SPMIP7, SPP1, SPTLC1, STAP1, STX7, SUPT3H, SUSD4, TBCB, TMED3, TMEM191B, TMEM245, TMSB10, TNF, TNFRSF11B, TTC3, TWF1, UBE3A, ULBP2, URGCP, UTP6, VAMP4, VAPB, VPREB3, XRCC2, YPEL5, ZAP70, ZFAND2A, ZKSCAN1, ZNF623

Column: ADVS-8-2101458-s006.xlsx-S_Table_8_1_TCGA-Unnamed_461
Caption: Supporting Table 8.1  Click here for additional data file
Genes (178): AACS, ACADSB, ADAM10, ADAMTS5, ADCY2, AGTR1, AIFM1, ALDH3A2, AMMECR1, ANKS1B, ANXA2, APEX2, AQP2, ARHGAP27, ARHGAP6, ARSJ, AVIL, AZI2, BARHL2, BCR, BEX3, BGN, BIRC3, BTN3A2, C1orf74, CACNA1D, CACNA2D1, CANT1, CAPS, CASP8, CAST, CAVIN1, CCL14, CCNG2, CCT8, CD274, CD69, CDC25A, CDC42BPA, CDON, CDT1, CFAP20DC, CLEC2B, CTSH, CTSO, CYP2E1, DDX19A, DDX28, DEPDC1B, DNAJB6, DYNC1LI1, ECT2, EDIL3, EIF3H, EIF4G2, ESYT1, FBXO9, FN1, GABARAPL1, GADD45A, GDI1, GNAI2, GRAP2, GTPBP3, HERC4, HEY1, HGFAC, HOXA1, HYOU1, ICA1L, IGF2BP3, IL4, JUND, L1CAM, LCTL, LEF1, LIMK2, LPP, LZTR1, MACO1, MAD1L1, MCM5, MLF1, MMS22L, MORF4L1, MORN2, MRPL13, MSMO1, MTERF4, MYCBP, MYD88, NCAPD2, NEMP1, NFS1, NINJ1, NLRP3, OAS2, OCIAD1, OGDH, OR52K1, OR5M9, OSBPL9, PA2G4, PAK1IP1, PCBD1, PDZD2, PEX11B, POLR1G, PPA1, PPM1E, PPP1R2, PPP2CA, PPP4R2, PRF1, PRKAR1A, PRPF18, PRR13, RAB11FIP1, RAD51B, RASL11B, RBL1, RFXANK, RIMS2, RITA1, ROR1, RRP1, RRP1B, RUFY2, RWDD4, RYK, S100A6, SAMD9, SDC4, SFTPD, SH3RF1, SLC12A4, SLC17A6, SLC26A2, SLC45A3, SLC7A6, SMARCAL1, SMO, SNX17, SOSTDC1, SRD5A3, SRGAP3, SRSF1, SRSF10, SRSF3, SRXN1, STIP1, STX7, TAP1, TBC1D9, TBX6, TBXA2R, TGFBI, TGIF1, THOP1, TLE3, TM9SF2, TMPRSS4, TNNC1, TRIM50, TRMT112, TRPC4, TSLIG3A, TTK, TUBB4A, UCP2, ULBP1, UNC5C, USP36, VAPA, XRN2, ZMYND10, ZNF277, ZNF682

Column: ADVS-8-2101458-s006.xlsx-S_Table_8_1_TCGA-Unnamed_462
Caption: Supporting Table 8.1  Click here for additional data file
Genes (179): A2M, AASDHPPT, ABHD8, ABI2, ACAD11, ADGRA2, ADGRL2, ADPRS, AEBP1, AFP, AHNAK, AP3B1, ARL4C, ASNS, ATP13A3, B2M, B3GAT3, B4GALT1, B9D2, BCKDHB, BCL11A, BIRC5, BTBD10, BTN3A3, C8orf82, CACNB4, CADM3, CCDC18, CCDC88A, CCL15, CDC14A, CDC16, CDC37L1, CEMIP, CEP290, CETN3, CHI3L1, CLSPN, CNTNAP1, COL18A1, COL4A2, CSF3R, CTDSP2, CTHRC1, CTTN, CYB5R3, DDX11, DDX46, DENND2C, DGKD, DHFR, DHX58, DNMT3A, DZIP3, ECHDC1, ELF4, EOGT, ESAM, EYA4, FADD, FAM76B, FBLN2, FBXO32, FIBP, FLNA, FNTA, FYN, GAL, GBE1, GDF6, GLA, GNA15, GPC2, GPX8, GRIN2C, HBA2, IFRD1, ILF2, INCENP, IQGAP1, IQUB, IRF3, ITPR2, KCNN2, KNOP1, KRT86, LASP1, LIMS1, LOX, LRAT, LRRC3, LUZP2, LY6G5C, LYSET, MANEA, MED13, MEF2A, MLEC, MMP10, MOCOS, MPHOSPH10, MRTO4, MYADM, NLGN2, NRAS, NUP37, NUP93, OAS3, ODF1, OR2V1, OR52I1, OR9G1, OSBPL1A, P4HA1, PBX3, PDCD1LG2, PEPD, PEX14, PFKFB4, PHKA2, PICALM, PLEKHF2, PPP1R3B, PPP6C, PRDM4, PRDX1, PRSS22, PSMC4, PSMD10, PSMG1, PTPN1, PTPN13, PTPRB, PUSL1, RAB25, RAD51, RBP4, RDH10, RPAP2, RPL27A, RRBP1, SF3A3, SGPP2, SHROOM3, SINHCAF, SLC37A4, SLC39A13, SLC4A4, SLC7A7, SMAD2, SOX13, SPAG7, SPIN1, SSBP1, SVIP, TACSTD2, TFAP2B, TMEM53, TMEM97, TMOD1, TNFAIP3, TNIP2, TOB1, TOP1, TPD52L2, TRAF7, TRH, TSFM, TTC24, UCK2, UGCG, UMPS, UQCRH, USP22, VSIG10, WBP4, WNT5A, ZDHHC18, ZNF383

Column: ADVS-8-2101458-s006.xlsx-S_Table_8_1_TCGA-Unnamed_463
Caption: Supporting Table 8.1  Click here for additional data file
Genes (174): A2ML1, ABCA2, ACAT2, ACTG1, ACYP2, AGFG2, AP2M1, ARHGEF1, ATP6V1F, ATR, ATXN10, BCLAF1, BRD3, C11orf24, C11orf52, C1D, C22orf15, CALM1, CALM2, CAMKV, CARD14, CCDC163, CCL16, CD19, CDK12, CDRT4, CDT1, CELF2, CEP41, CEP70, CHDH, CHN2, CLCN5, CLCN6, COBL, COLGALT2, CXCL3, DAPK1, DCBLD2, DMKN, DNAJC7, DNMT1, DOK6, DUOX1, DUSP1, FAM133B, FAM229B, FBLN5, FGFBP1, FITM1, FLRT2, FOS, GADD45A, GALC, GALNT12, GBE1, GCSH, GMPS, GNA13, GPKOW, GPNMB, GPR160, GSTM3, GTF3C1, GUCD1, H2AC4, HERPUD1, HMGB1, HNRNPM, HSPA13, HSPA2, HUWE1, IDNK, IGFBP7, IL36G, IL4R, ITGAV, KDELR1, KIZ, KLHL18, KRT15, LATS2, LEPROT, LIG1, LPGAT1, LRIG3, LSS, MAN2A1, MAPK14, MBNL1, MED14, MED23, MGST2, MICB, MIPOL1, MRPS12, MT1H, MTARC1, MTF2, MYBBP1A, NRN1, NRROS, NSD1, OR51D1, OR5AK2, P2RX7, PHKG1, PISD, PLAU, PLPP6, PLXNC1, PNPLA8, PODXL, POFUT3, POLM, PRKCE, PRPSAP1, PRR14, PTGER4, PTHLH, RAD9A, RASAL1, RBBP8, RELL1, RFC4, RIMKLA, RPL4, RPS6KA2, SAT1, SETD1A, SFI1, SH3BGRL, SIRPA, SLC12A2, SLC16A3, SLC25A4, SLC8B1, SOX2, SPATA20, SSH1, SSPN, STAT3, STN1, SULT1E1, SVIL, SYTL2, TGFBR2, TIA1, TIMP2, TMEM140, TMEM25, TMPRSS7, TPRKB, TRAPPC6B, TRIB2, TRIB3, TRIM4, TRMT6, TTLL4, UBE2S, UBE3D, UCK2, USP21, USP36, VAT1L, VEGFA, WAC, WDFY1, YWHAH, ZBTB46, ZBTB8B, ZNF182, ZNF292, ZNF32

Column: ADVS-8-2101458-s006.xlsx-S_Table_8_1_TCGA-Unnamed_464
Caption: Supporting Table 8.1  Click here for additional data file
Genes (175): ACLY, ACTA1, ADAM10, ADH5, ALG9, AMOTL1, ANAPC10, APBB2, ARFGEF2, ARHGAP1, ARHGEF28, ASZ1, ATP11B, ATP13A3, ATXN7, BLM, C16orf46, C2CD5, C5orf46, CACNA2D2, CADM4, CCHCR1, CCL17, CCL5, CCT6A, CD2, CD55, CDC25C, CDH5, CHPF2, CNNM1, CNOT11, CNTNAP1, COA6, COL1A1, COL3A1, COL5A2, COL6A3, COPS8, CRK, CUL5, DBN1, DDX31, DEFB107B, DHX15, E2F7, EGR3, ETFA, ETS2, FASLG, FGFR2, FN3K, FOXC1, FOXP1, FUBP3, FUT9, GDE1, GNG4, GOLGA8H, GSE1, GSTT1, HADH, HCFC1R1, HELB, HEPH, HERC4, HMCES, HOXB5, HS2ST1, HSF2, IAPP, ID1, IGFBP2, IL1B, ITGBL1, ITIH2, ITPR3, KIF18A, KLHL35, LAMC3, LEMD3, LHX5, LIG3, LIN28A, LRRC26, LSM14A, MCM4, MEN1, MFAP4, MPC1, MPRIP, MRI1, MRM1, MRPS22, MSC, MTUS1, MYB, NAB2, NACA, NCOR1, NEK1, NFATC3, NFIC, NOB1, NRAP, NSA2, NUMA1, OAF, OBP2B, OLR1, OR52A5, OR5B2, PAK1IP1, PARPBP, PGK1, PGM3, PIGF, PIGL, PIK3CA, PITPNB, PLP1, POLD3, POLR2D, PPIP5K1, PRPF8, PRRG4, PSMC6, PTPRF, RAB14, RAB34, RBM43, RFFL, RFLNB, RIMBP3B, RNGTT, RPL10L, RPS4X, RPS6KA2, RTL10, S100A3, SAA1, SEMA4G, SERINC3, SGCE, SKI, SLC16A6, SLC27A3, SNRPD3, SP1, SPARCL1, SPDL1, SSRP1, STK32A, STOM, STX7, SULT2A1, SYPL2, TANGO2, TARBP1, TGM2, TMEM87A, TPTE2, TRIM14, TRUB1, UBLCP1, USP18, USP34, VGLL4, VSTM4, VTI1B, WDR43, WIF1, YAF2, ZNF800, ZNF830

Column: ADVS-8-2101458-s006.xlsx-S_Table_8_1_TCGA-Unnamed_465
Caption: Supporting Table 8.1  Click here for additional data file
Genes (178): ACSF3, ACYP1, ADAM11, ADARB1, AIDA, AIMP1, ALAS1, ALG13, ARHGAP20, ARID1A, B4GALT4, BASP1, BCAT2, BHLHE23, BKGD, CALM1, CALM3, CCDC80, CCL18, CD55, CDHR2, CDK5, CHI3L1, CIAPIN1, CKS2, CLDN17, CPD, CRY2, CUEDC1, CX3CR1, CXCR6, CYP39A1, DCAF6, DEFB104B, DEFB124, DEGS1, DGAT2, DGKI, DLG3, DNAJC12, DNM1L, DOK2, DPH3, DRD5, DSG2, EBF2, EGFL6, EID1, EIF2D, EIF5A2, EPHX2, EPM2AIP1, ERGIC2, FADS3, FBXL6, FCRL5, FERMT2, FIRRM, FKBP11, GCH1, GET3, GPBP1, GPD2, GRIP1, GTF2B, HMGCR, HRK, HSD17B4, ID1, IDH2, IGF2BP2, IL17RD, IL32, INHBA, KIF14, KIF3C, LILRA3, LIN7B, LMAN1, LMNB1, LRRC4, LSM5, LYPD3, MAGI2, MAST4, MAZ, MED21, MLLT6, MPDZ, MRPL13, MT-ND6, MTARC2, MTCL1, NBL1, NCOA3, NDEL1, NDUFA13, NDUFV1, NHSL1, NOL4L, NPTX1, NSMCE3, NUP205, NUP98, OGFR, OR51B6, OR5B12, OTULINL, P4HB, PCDH7, PDRG1, PEX11G, PIDD1, PIGM, PINK1, PITPNM2, PLEKHO2, POLA2, PPP1R9B, PRR15, PTGER3, PTGS2, PUM2, RAB27A, RAB27B, RAB40B, RAB8B, RABGAP1L, RAD54B, RB1, RCAN1, RGS12, RIOK3, RNF138, RNPC3, ROBO1, RPN2, SBF2, SC5D, SDK1, SEC23A, SELENOI, SEMA7A, SGSH, SHH, SIX1, SLC26A4, SLC30A2, SLC9A6, SMARCD1, SNU13, SNX7, SP110, SRSF4, SRSF6, SURF4, TBC1D24, TEX261, TLK2, TMA16, TMC5, TMEM70, TTC39A, TUBG1, TUSC3, UBE2F, UBL3, UGDH, UQCC4, USP43, UTP6, VAT1, VDAC3, WIPF1, ZCCHC9, ZDHHC5, ZNF24, ZNF250

Column: ADVS-8-2101458-s006.xlsx-S_Table_8_1_TCGA-Unnamed_466
Caption: Supporting Table 8.1  Click here for additional data file
Genes (176): ACADM, ACHE, ADAM12, ADARB1, ADARB2, ADH5, AFG2B, AKR7A2, ANK3, ANKRD11, APLP2, ARG2, ARHGEF16, ARL4C, ARRDC3, ATM, ATP8B1, ATXN7, AURKA, AURKB, BACH1, BCL2, BMP8B, BPIFB1, BRK1, BST2, C1S, C2orf69, CABLES1, CADM1, CALR, CAPS, CCL19, CCNB2, CDK7, CFL2, CHST15, CIAPIN1, CIRBP, CMIP, CNDP2, CPM, DCAF5, DCBLD2, DDX5, DEFB106B, DLK1, DNAJB12, DPF3, DPYSL4, DYM, ECD, EFNB2, EIF3M, EOLA2, FADS2, FAM53B, FANCA, FARP1, FASTKD1, FOXL1, FUNDC1, FUT8, GFPT1, GGT1, GMFB, GNB2, GOLGA8A, GSTM3, H2AC15, HADHA, HMOX1, HOXC8, HTATIP2, IKBIP, IKZF1, IL2RG, IRS1, ITSN1, KCTD12, KCTD5, KIF2A, KRT34, KRTAP3-3, LMAN1, LPIN1, LRRK1, LTBR, LUZP1, LYPD6, MAP3K13, MCM8, MIPEP, MKS1, MPST, MSI1, MYH3, NEUROG3, NOL9, NOP16, NR3C1, NUP160, NUP210, OGT, OR51M1, OR56A5, OR5AN1, P2RX4, PARP12, PCBP4, PGAP2, PLEK, PNPT1, POU2AF2, PPIH, PPP1R37, PPP1R3E, PPRC1, PSMA7, PSMC3, PSME4, RAB43, RAB4B, RADX, RANBP1, RBM44, RBM6, RCSD1, RHOC, RNF128, RNF141, RNPS1, RPAP3, RSU1, SAP30L, SAT1, SCLY, SEL1L3, SEMA6D, SH2D3C, SHISA2, SHLD2, SIPA1, SLA, SLC41A1, SLCO2A1, SMNDC1, SND1, SPSB1, SRGN, SRPK2, SRSF1, STAT4, SUCLA2, TACSTD2, TENT2, THOP1, TMEM100, TMEM132D, TMEM177, TMEM98, TOMM70, TPD52, TSPAN13, TSPAN17, TSPAN9, TTLL5, TXNDC12, UBAP2L, UBE2H, VDAC1, WASF2, WDFY3, YAE1, ZNF200, ZNF275

Column: ADVS-8-2101458-s006.xlsx-S_Table_8_1_TCGA-Unnamed_467
Caption: Supporting Table 8.1  Click here for additional data file
Genes (172): ACOT2, ACTL6A, ADAM15, ADAMTS1, AK9, AKR1C3, ALKBH8, AMIGO2, ARHGAP32, ARHGEF26, ARL6IP6, ASAP1, ATP6V1C1, ATP8B1, BBS9, BCL2L2, BCO2, BEX3, BID, BMPR1B, BTF3, BZW1, CA2, CABIN1, CAMK1, CASP8AP2, CBX2, CCL2, CCN2, CCSAP, CD9, CDK2AP2, CEP350, CGRRF1, CHEK1, CIDEB, COL6A1, COX6A1, CYP7B1, DCAF1, DDX42, DEFB105B, DHRS7, DOLK, DYNLL1, E2F2, EGR2, ENPEP, EPB42, ERBB2, ERLIN1, ETS2, FBP2, FIBCD1, FKBP5, FRMD4B, FRZB, GABARAPL1, GALC, GAN, GEMIN7, GPALPP1, GPR12, GRAMD4, GRK5, H4C13, HNRNPA3, HOXB9, HSP90AA1, HSP90AB1, IER5, IFRD1, IL4I1, IMPA2, ITPRID2, KDM6B, KLF5, KLHL24, KLHL36, KRCC1, KRT6A, LBX2, LGALS2, LY6E, LYPD3, MAOA, MAP4K5, MAPK11, MIOS, MX2, MYO10, MYOCD, NAA15, NAV1, NCOA3, NCOR2, NEDD4, NEK4, NFYB, NUP98, OR4D9, OR51Q1, PBOV1, PDE4B, PDXK, PER3, PGAP1, PGD, PHKG2, PIK3IP1, PINK1, PLOD2, PLS1, PNP, POLE3, POLR1D, PRKAR2B, PRPS1L1, PTP4A1, PTPRJ, RABEPK, RAD54B, RAN, RARRES2, RB1CC1, RIT1, RIT2, RPS14, RPS6KB2, RRAS2, RTF2, SCNM1, SEC61G, SEC62, SETD7, SFRP1, SKA3, SLBP, SLC13A3, SLC25A44, SLC32A1, SLC38A1, SLC41A2, SLC44A5, SLIT1, SMARCA2, SOCS5, SPG21, SPINK1, SUN3, SUPT16H, TANGO2, TBX2, TCF12, TCF20, TET2, TEX2, TM2D3, TMEM183A, TOR2A, TRMT10B, TRPC5, TUBE1, UBE2C, WNT6, ZBED1, ZBED5, ZC3HAV1L, ZFC3H1, ZNF207, ZNF444, ZNF627

Column: ADVS-8-2101458-s006.xlsx-S_Table_8_1_TCGA-Unnamed_468
Caption: Supporting Table 8.1  Click here for additional data file
Genes (170): ADAM17, AMD1, ANXA3, AP2B1, APBB2, AREG, ARHGAP29, ATAD2, BCL7A, BEX4, BMI1, BORCS7, CACYBP, CARS1, CBLC, CCDC59, CCDC63, CCL20, CD207, CD24, CDC42EP2, CEP19, CHD2, CMC2, CNBD2, COL6A2, COPS8, CORO1A, CRACD, CREBL2, CSDC2, CTLA4, CTSE, CWC25, CYP2E1, DCHS1, DCLRE1C, DDX20, DHX57, DMD, DNAJC11, DNASE1, DOCK10, DTX3, DYNLL1, EDEM3, EDRF1, EIF2AK2, ENPP4, EPAS1, EPRS1, FAM241B, FASTK, FCHO1, FDXR, FKBP2, GCH1, GDA, GNB5, GNE, HDIP1, HERPUD1, HLTF, HNRNPF, HNRNPR, HOXA5, HSPA1A, IK, IL4R, IL7R, ITPRIP, KIF15, KIF3B, KLF4, KLF6, KPNB1, LAMB3, LAMC2, LILRA4, LTF, MACO1, MAP1B, MAP3K13, MARCO, MECOM, MED23, MICOS10, MIX23, MPDZ, MRPL38, MYBL1, MYNN, NAB2, NCK2, NDUFAF4, NFAM1, NFE2L1, NQO1, NT5C1A, OASL, OGT, OPTN, OR10V1, OR51I1, OSBPL3, PAK2, PARP12, PCNX3, PDE4A, PDGFRA, PIDD1, POLD2, POLR3E, PPIC, PRKCA, PSAT1, PSMA7, PSMB8, PTP4A1, PTPRN2, PUM3, RACGAP1, RAD54L, RANBP9, RB1CC1, RBFOX2, RGS17, RGS5, RNASET2, RNF32, RNPC3, RPL6, SCG3, SGIP1, SGPP1, SKAP2, SKP2, SLC48A1, SLITRK1, SMARCD1, SMOX, SOD2, SP4, SSRP1, STT3B, SULT4A1, TAF9, TAGLN2, TIA1, TIMM22, TMEM97, TPCN1, TPM4, TPST1, TRIM11, TRMT2A, TRO, TROAP, TSLP, TUBA1A, TXN2, USP9X, VAV3, VOPP1, WDTC1, WWTR1, ZFP36L2, ZKSCAN5, ZMYND8, ZSWIM5

Column: ADVS-8-2101458-s006.xlsx-S_Table_8_1_TCGA-Unnamed_469
Caption: Supporting Table 8.1  Click here for additional data file
Genes (176): ABCC8, ADAM18, ADAMTS6, ADM, ALDH1L1, ALG3, ANKMY2, AOX1, AP1M2, AP5M1, APOA5, ARFGAP3, ARL10, ASB2, ASH2L, ASNS, ASPH, AURKB, BAG3, BRD4, BRIX1, CASKIN2, CASP3, CCL21, CCNI, CDIP1, CEACAM1, CEPT1, CERK, CPEB3, CREG1, CSNK1D, CTTN, CXCL9, CXCR4, DIP2C, DNAJC3, DPH5, DTNA, EGFR, EIF3E, EIF3M, EIF4A2, ELOC, ELOVL5, ELP3, EMG1, EPO, EPPIN, FABP7, FADS3, FAM181B, FAS, FCGRT, FGA, FLOT1, FUS, GADD45B, GALNT6, GAS2L3, GGCT, GGNBP2, GINS1, GLA, GNG8, GOSR2, GRPEL1, GSTA4, GTSE1, H2BC5, H6PD, HDGFL3, HIC1, HNRNPAB, HPD, HSPA4L, HSPB2, ITGAV, ITIH5, KCNC2, KIF18A, KIF3A, KITLG, KLF13, KRTAP19-3, LDHA, LDLRAD4, LHFPL2, LIPA, LOXL2, LRRN3, LSM7, LTB, LZTS2, MAGEF1, MBNL1, MDM2, MED17, MIF, MORC3, MUC1, MYO1D, NBN, NFE2, NPM3, NRBF2, NUP214, OR51I2, OR6X1, PAK1, PATJ, PCK1, PCNP, PCNX4, PDGFRA, PEG10, PIGK, POLD4, PPM1B, PPP2CB, PSD3, PSMB8, QDPR, RAB11A, RAD50, RAD54L, RAPGEF2, RBM34, RBPMS, RFWD3, RGS1, RIPK3, S1PR3, SALL3, SDAD1, SERPINB3, SKIC2, SLC25A12, SLC25A37, SLC35F2, SLC4A7, SLC68A1, SNRPF, SOX13, SPAG6, SRP14, SRSF2, SSX2IP, TAF3, TARBP1, TCAF1, TDG, TENT4A, THBS1, TINF2, TMED10, TMED7, TMEM140, TNFSF14, TP53INP1, TSPAN6, TUBB3, TWIST1, UNC119B, USP1, USP4, USP42, VGLL4, VPS35, VSX2, WDFY4, ZMYND11, ZNF362, ZNF644, ZNF787, ZNF839
